Paper: PMC6124721
Source: Rummagene, which extracts columns of genes from supplementary tables. Genes are given as human symbols even where the study used another organism, and not in the table's order.

Column: pone.0202129.s001.docx-1-末次怀孕结局_2010年以来_现孕妇女则问上一次怀孕结局_①活产_②死胎_死产_③引产_④人工流产_⑤药物流产_⑥自然流产_⑦其他_______若末次怀孕结局为活产_且儿童依然生存_则记录其姓名_性别_生日_年龄_若为双胎_请记录另一个孩子姓名_性别
Caption: Survey questions in Chinese.(DOCX)  Click here for additional data file
Genes (5): C3 C5 C6 C4A C2

Column: pone.0202129.s001.docx-2-F1; pone.0202129.s002.docx-2-F1
Caption: Survey questions in Chinese.(DOCX)  Click here for additional data file
Genes (10): F5 F8 F11 F9 F12 ATP5PF F7 F10 F3 F2
